Paper: PMC5037319
Source: Rummagene, which extracts columns of genes from supplementary tables. Genes are given as human symbols even where the study used another organism, and not in the table's order.

Column: mmc3.xls-AB521-Symbol
Caption: analyzed, but only 38 clonal clusters (20%) had significant changes in cellular prevalence estimates (**Table S3**)  Table S3. SNVs Grouped by Clonal Clusters and Their Cellular Prevalence as Estimated by PyClone, Related to Figure 3 and STAR Methods
Genes (58): CACNA1F KIAA1586 CTSW PSPH MYH14 SIRT5 ANGPTL5 KRTAP1-1 PCLO MUC5AC ATP2A3 PLXNA1 RUNX2 PCM1 COL4A1 SMPD1 ZRANB3 MUC4 AGBL5 CCNB3 PCDH15 MUC19 VSIG4 MRPS5 MUC5B BNIP3L SALL1 DUS1L APOD TAAR5 SHANK2 MUC2 TMSB15B KLRC1 USP6NL ZNF423 CHD7 FANCA VWA5A DQX1 TNPO3 CSMD3 PIKFYVE HSD3B2 CFDP1 CCDC149 OR2G6 TULP2 USP9X CCDC171 TRPC5 DIDO1 ODC1 COLGALT2 RHPN2 DOCK11 USH2A CELF5

Column: mmc3.xls-AB551-Symbol
Genes (265): WFDC3 JUNB CPED1 MAP3K1 KIAA1586 LMOD1 CCNA2 NT5C1A TRIM32 RIMS2 CEP290 TAAR2 SLC5A4 ATXN7L1 BRCA1 UBR5 SYNM RTCA USP33 DMD CLDN16 SALL1 TRO ABAT CUL4B SVEP1 PLCB3 RPS6KA2 TRPC6 CFAP43 FRAS1 FUT1 DEUP1 PTP4A2 PARP9 PGS1 UROC1 ZNF148 SIX3 COL6A5 SEL1L3 FFAR4 SLC22A25 CCDC102B PKHD1L1 IFI35 SLC7A13 TCP11L1 AXDND1 KIF1B KMT2C NUAK2 CLPTM1L C10orf120 PRIM1 GPR155 TDRKH ABCB4 ALDH1L1 CASS4 C6orf62 MYPN RNF139 SKIC3 SYNDIG1 ANAPC5 ZNF740 OSBPL6 CD300LF PTPN13 GAS2L2 HEPHL1 FER MUC2 CSNK2A3 FAM169A PRRC2C MUC5AC ACACA SEC31B VIT KCTD2 TRAPPC3L COL9A3 MDGA2 ALB STUM NIBAN2 VEGFA EIF2AK2 TMED8 DNAH7 BIK HIVEP2 FNBP4 BRAP LCA5L MCTP1 TP53BP2 BTNL9 PFKM LCA5 ASXL2 NFE2L2 KCNA5 WIPF2 ABCG1 MED12L ATN1 SDE2 IPO8 VPS13B SLC17A8 USP34 NCOA3 KLHL11 ARHGAP11A BEST1 LETMD1 OR6K2 ERCC6L2 ROS1 DIAPH2 NUDT15 ARHGEF26 CDKL4 HEATR9 TRPA1 CACNB2 TPR FAM170B HAL CDH19 DCAF13 ASPN RSL1D1 ERMN HNRNPU EPB41L2 GON4L CHGB ANK3 DST SIRT1 B3GAT1 SMC1A SEPTIN4 VPS13A LBR ITGB4 MAN1B1 USH1G THRA INTS8 RAPGEFL1 DES PRXL2C HSPG2 NUP155 AZIN1 EPHX1 ODR4 HK1 USP36 AREL1 HYOU1 R3HCC1L TCF4 MYSM1 PTGS1 COL19A1 TYW2 PTPN9 LARS1 HMCN1 MMP15 BRINP1 FOXC1 PRKDC TEP1 CACNG1 NUDT16 MROH2B UFC1 NUAK1 CHD1L NEK11 ZNF827 HECW2 POLQ PARD3 EEFSEC CLSPN ABCA6 ACE MKKS IRAG2 CAPN3 SHOC1 PCDH1 CCDC117 CRYBG3 CHD9 H2BC11 PRUNE2 AFF2 ATP5PD CLXN NSD1 NCAPG ALDH18A1 CFAP44 SEC23B ABCA1 SLC60A1 ERN1 RSAD2 SLC66A3 MPL ARSG VIPAS39 RNF17 ENPP3 CACNA2D1 IPO9 SOHLH1 FCRL2 GARNL3 LHCGR DOCK2 ENG SLC14A1 DNMT1 RETREG1 TBP CLEC7A STXBP1 RASAL2 SPTAN1 MED22 PKP2 ABCG8 PRRC2B ITGA7 PKHD1 SLC26A7 SMC5 MOCS2 PAIP1 SYT15 CHD7 REXO2 MAP4 ATRNL1 TEX14 RESF1 OTUD4 ZMYM1 OFD1 ZHX2 SPG11 CRBN BARD1 CFAP70 TOB2

Column: mmc3.xls-AB630-Symbol
Genes (81): F7 CUBN MOCOS FANCF ADGRV1 FAM124A ARPC5L DPYD PTGR3 XRCC4 ZFC3H1 RNF225 NEK8 VSTM4 CTSE UROD AASS VAT1 EIF2B3 SMARCAL1 PCDHB1 SEC16B PKP1 TP53 PIK3CA PRKCB ABCA13 RYR2 PLA2G2F MED14 APRT FGF10 EGFR ACAD11 SYNE1 PAXBP1 SORT1 VSX2 FAT1 IK TREML1 KHDRBS2 IVNS1ABP CSMD3 CHD5 TRIP11 WASF2 ITGAX ZNF225 BCL2L15 S1PR2 RDH5 PYCR1 ABCB5 ROGDI KIF14 IFIH1 ZNF480 RPS24 LYST DNAH14 PLEKHA6 STAG1 NDC80 LRTM3 S100Z ANGPTL4 SLC2A12 GPR158 PCDHGB6 ZNF891 FANCL NRP1 UBQLNL APOB RASEF CDC27 RECQL4 MRNIP OTOL1 DIAPH3

Column: mmc3.xls-CAMBMT1-Symbol
Genes (247): CD200R1 C12orf57 MUC5B MUC2 FSTL3 HSPA14 SYBU SPINK5 CAND1 PDIA2 ABAT NPRL3 ALG8 ANK1 PKD2L2 PCDHGA9 HLF LIN7A PLA2G6 RIN2 PRMT3 NADSYN1 GHRHR FANCA MC1R STX6 CEP250 SEL1L2 H2AC16 CES2 ARMC5 PARP2 CCDC191 KATNIP C20orf173 DNAI4 ZNF335 FOXA2 SPMIP4 SLCO5A1 ESRRG TP53BP2 ATCAY PLSCR4 FAM162A SACS WDR35 CDK2AP2 ARHGAP9 MYEOV CFTR CHN2 SHH ANK3 RDH10 MUC6 RELN EDAR CMPK2 OTOGL ZNF318 TRIM59 SLC60A1 SLC26A3 EXO1 HECTD2 DPP3 FGA WWOX USH2A SLC38A10 SLC22A9 TNN CCDC40 PCM1 TMEM94 WDFY3 PTPRO CNTNAP4 PHKB PEX13 NDUFB10 NBN ITK SEMA3D MYO15B ATP13A4 GGA3 NEUROD6 LETMD1 PON2 LRRC1 CUBN CALD1 HNRNPAB HECTD3 LRIT2 AJUBA TRPV5 TIGIT HAO1 AXDND1 LLGL2 GPATCH2 NUDT21 TENM4 KIF16B ADRA1D SUV39H2 NFKB1 ABCA13 ACIN1 USF3 ETV7 PDE3A LRRC27 P2RX7 C4orf51 SUFU GUCY2C TECTB F11 KCNJ8 DNAJC5G WFDC1 OR2A14 KIT EIF2B4 HECTD4 GATA3 ATR LSM6 SLC25A4 GRIN2C LIPC ODAD2 WASHC4 MTUS1 FZD6 XPO5 PRG4 LRPPRC MUC19 SPAG17 ELOB HLCS RNF213 BTBD19 ENPP4 ZFHX4 MAST2 SLC22A4 HKDC1 BTD TWF1 EPHA5 SMYD3 VWDE ASXL2 PROP1 PHACTR2 MYF6 SEC22B GRIN2A ALDH7A1 CTSE HLX EVPL TENM2 SULF1 NID1 TPO HEPACAM2 VIT PCDH15 LUC7L BBS1 TCERG1L PTPRT OPRK1 VPS41 PDGFRL LRBA TRAFD1 TGM6 NAMPT DNHD1 SERPINH1 TERF2IP OR2L13 ZFPM2 TRRAP PTCD3 CCSER2 PCNX2 VWF CCDC88A REPS1 TP63 ABCC8 OR51F1 CYB5R5 SYTL3 SAR1B LRRK2 CABLES2 GLIS3 UNC13C LRP5 CFAP61 MMP19 KRTAP10-11 MICAL2 TOPBP1 POP1 DSPP MINDY4 KLHL8 MPDZ LRRC31 SEC61A1 UTRN TRIM21 ST18 SPG7 INO80E MYH6 ABCA9 PARP15 PGR NDUFA12 RTCA NKX2-3 TTLL7 AAR2 ZKSCAN2 TSPOAP1 ACAD9 SYNPO CPB1 GATB RFC1 EFCAB13 MEAK7 TASOR2 MYBL1 PPP1R9B

Column: mmc3.xls-HCI001-Symbol
Genes (267): RPL7A RGS22 EIF4ENIF1 GTF3C4 TOPORS NUP214 MPDZ SOS2 SPATA31H1 HOXA2 SLC5A4 MUC1 SASS6 KANK1 NAA60 RRM2B MYH11 CYP24A1 SVEP1 THNSL1 NDST4 OR2T8 RACGAP1 THSD7A CACNA1S ZFHX3 ATP2B4 EEFSEC CD5L ATR PRDM10 MDN1 TMEM71 LAMB3 RPGRIP1L ZNF709 TG SLC25A12 BICRAL TRIOBP PKHD1L1 USP20 MRPL15 MUC4 PDZD2 CA8 CEP192 ZNF234 C4orf51 LATS2 FSD2 LRP12 AGBL5 ARFGEF2 EVC2 SKP2 GCKR MUTYH EYA1 SRGN KDM1B ZMYM5 ALAD SLC29A3 CBLB ZNF875 LAMC3 DOP1A PELI1 GPR161 SPRR4 ZNF644 DIO3 PRODH SFMBT2 HARBI1 SLAMF1 FCRL1 SERPINA3 PIP5K1B GCC2 NUP62 MCEE USH2A KCNAB1 TCOF1 ARHGAP21 MYO1F PRPF6 GPAA1 SPMIP3 PTCHD3 IGFN1 MYO6 SPATA31G1 SMIM7 ERICH5 ZC3H13 LIPC TET3 CHD4 GFER DNAJC21 OR4F15 GPR179 FRY ABCC12 GPR6 PEX26 OSBPL6 CES4A HIVEP2 ZEB1 FBXL7 PHKG2 DYSF MAMLD1 FMO1 MEF2C C1orf226 SMAD1 NUP42 TTN MIOX SEC16A FABP7 SLC5A6 SLC26A8 DICER1 PTPRD C6orf89 HOOK2 GLA FEM1B JMJD1C CEACAM8 CDKAL1 GTPBP2 LAMA2 LMO7 SLCO1B3 C10orf71 ZNF566 HELZ TRAK2 PHF11 NUP155 PHC3 STOX1 ARHGAP11A ELP1 SLC26A5 RYR2 EPHX1 FAM107B TTC39B ATP1A3 NUAK2 DDX24 SACK1B KIAA1549L ITGB1 TCP11 ACIN1 CATSPERT AFAP1 LEKR1 ITGA8 MGST2 ZNRF3 ZNF185 TXNDC2 SLITRK1 GFM1 CD1A RBM33 PALMD PIGO VPS13B GGCX CHPF2 STOML2 FOXRED1 GIGYF2 APOL5 ZNF845 SYNE2 KIF6 AVPR2 FAAP24 MLKL PABPC1 PCNT CDK5RAP2 DBT SLC12A8 FREM1 CATSPERB RUNX2 CDH23 AHNAK2 COL11A1 BFSP2 PTX3 TEX10 RANBP2 CDC27 MED12L TSR1 SON MYO18B HLCS BLTP3A EFCAB6 HHIPL2 ATAD2 EIF4G1 RPL21 CIC OBSCN SPATA16 PARP1 MFN1 ZFHX4 TXLNB ARHGEF2 TSC2 MATCAP2 MAN1B1 TDP1 MSH2 CSMD3 SMARCA2 RPA4 TM4SF19 AGL POLR3E GOLGB1 MAML1 EIF4A2 PCDH15 SLC6A2 ZNF180 GRIK2 KIAA1210 ATF7IP2 MTMR11 ZNF793 KDR VEPH1 AGRP IFNW1 ATRN PSMG1 FERMT2 MLH3 MSS51 IFI44L DENND1B NFASC PRDM15 TULP1 ZNF280B PROM1 TET1 FAM184A ARHGAP36

Column: mmc3.xls-HCI002-Symbol
Genes (42): KRTAP9-8 GPRC5A EP400 SRRM2 NUAK1 GRM7 ZNF845 OR2A12 SLC26A3 KRTAP1-3 RHOU SV2A DCP1B PTPRZ1 HERC1 CDC27 RPL10 MAGEC1 RUNX2 TECPR1 PTPRN2 ADAM11 PAK4 KPLCE OTUD4 NDUFV2 BST1 NALF1 HTR6 MUC6 TBP DNER NLRP12 CLCN4 CAMSAP1 PAH WNK1 AGTRAP C5 MUC5AC TRIOBP CLPP

Column: mmc3.xls-HCI004-Symbol
Genes (255): WASL CHRD MUC5AC MED13 RBM43 BCAR3 CARD11 BEST3 MAGEC1 TRPA1 CUBN SLC35F3 RNPEPL1 PDCD6IP CD96 ZNF317 PCARE TFB2M SLC12A6 ITIH5 SCAF11 STAMBP MAPK12 TMEM70 FYB1 CFAP418 UROD GPR179 ADAM22 STX2 PACC1 CCDC18 IFI44L OBSCN BSND MRPS33 L3MBTL2 CXCR1 L1TD1 OSBPL1A SLC22A12 PODN ASPH ACTRT2 ZNF333 CFAP69 NRP1 ABCA12 SKAP1 FLVCR1 MRPS17 GPATCH2L TPD52 DTX3L NPBWR2 PRRC2C GRIK4 ZFHX4 SULT6B1 IGSF1 ADAP1 POR C1GALT1C1 SMYD2 ATP6V0A4 RPAP2 ZC3HAV1 PRDM10 CYB5R1 GLMN FAM184A MYO7B OXGR1 BEST1 ACBD7 COL6A5 SPR TCTN2 CCDC39 PANK4 LAMA3 MBD4 CTTNBP2NL PRKACB OBI1 C1orf35 CIRSR ARHGEF12 TTN PTPRK CELSR2 DNAJC5 CALHM5 UMODL1 SCARF2 WDR31 CAPN11 NUP160 TXNDC5 SYNC MYBPH LTN1 LRPPRC APPL1 CCNB3 KDM6A UBN2 ROBO2 TMPO ITPR2 CNGB3 VAV2 ZNF7 ALG12 CIITA C1orf87 RHAG TMEM140 RIBC1 SNRPD3 GUCY1A2 PRPF38B CDHR3 SLC49A4 SYNE1 ATXN7 AIP C5orf34 PCM1 CLTCL1 FZD4 ACAD11 OGFR TUBAL3 TCN1 C1orf116 CFAP57 COL4A2 EYS REST GTF2H1 NIPBL THOC1 ITGB2 ACTRT3 LHX1 OR5A1 CCDC170 LDHB NUP133 BTLA MRS2 RASSF9 STRIP2 NALF1 ANKRD27 LRGUK RALGAPA2 CFTR PTGS1 NUGGC UBE2E1 ITGB4 ATXN1 MUC2 INTS6L TTI2 URB1 MRPL9 COG5 FAM135B PPP1R3A SLC1A3 LRRC34 MAP3K19 ANKZF1 LAMA2 MRPL16 LRTM3 YME1L1 KANK1 MUC19 MAP10 SDK1 HPS5 TXNRD1 COL6A3 RGS13 TRIM71 PIP5K1A DNAJC6 SATB1 FOXP2 ZNF585B KANSL1L RYR1 SCO2 EDEM3 USP33 TUBGCP6 CENPF KMT2C CDC42BPA CLCC1 MACF1 PLXNA4 RPL5 ZNF3 RPF1 GET4 SURF4 CASQ1 MUC4 PYGM GPATCH4 PCNT EP400 EHMT1 TFEC TRAPPC12 KIAA0319 COL5A2 GAREM1 REV3L RGS2 NCAPH2 ANK1 TRPS1 ARHGEF9 SPATA31H1 CSMD3 TRIOBP VPS13B CLN5 GABPA CAPN2 SPATA16 TBCEL EPAS1 PRIM2 PDE1C RGS22 DLD NEB KIF26B DNAJB7 SLAIN1 SLC6A4 MUC16 RAB3GAP1 SNX30 ACTN4 TSPAN8 DDX27 SDC3

Column: mmc3.xls-HCI005-Symbol
Genes (24): MAGEC1 NLRP7 FNDC1 MUC6 ZNF471 FANCM TAAR1 TEX14 DLGAP5 CEP350 LIFR KCNN3 PARD3B PAPOLG MEF2C ARHGAP35 EIF4G2 RGS2 CACNA2D1 MUC2 CFAP47 AKAP14 NDUFV2 OR2T4

Column: mmc3.xls-HCI008-Symbol
Genes (56): ELF1 ATL2 UGT2B7 NOM1 CA14 DNAH17 CEP162 KMT2A RAG1 MARF1 SLC25A26 TINF2 MTHFSD SIX6 ZMYM2 KAZN POGLUT3 TAB2 PLIN4 HDAC1 TTN DOCK2 RGS9 DLGAP5 INTS6L PIK3CA SLC26A9 TEX26 PCDHGB2 HTR3E RBM5 ADGRG4 ZNF891 STAG1 PRRX1 CCDC186 MAGI2 USF2 NLRP11 MUC6 PPP2R5A SLC22A25 ZFP82 TRPC1 ERLIN2 FLT1 CD36 PLS1 MSH2 CDH9 KIF17 ZNF699 SLC9A6 EXOC7 USP10 PDZD2

Column: mmc3.xls-HCI009-Symbol
Genes (271): ABCA1 PLXNA4 SUPV3L1 ITPR1 TM4SF19 NTRK1 LONRF3 STX17 MIA3 FLG2 GSN ZNF573 ME1 EYA2 IGSF1 MYO1A PRKDC ITPR2 IDH1 PRSS48 BEND6 NAT10 CAMLG SKIC3 CACNB4 AP3S1 RYR3 HEATR5A OGN RIN2 MYBPH EFHC2 CACNG3 TBC1D15 C21orf140 CCDC146 SLC4A10 OR1F1 OR8G5 CCDC93 XPO1 MIMS2 NYAP2 SPG11 EAF2 KDM5B BTD UNC5D PGR MSH3 CARD11 FRAS1 COL3A1 NRK IL12B CPA6 BTN1A1 IL23A ABCA13 BRAF DYNC2H1 SLC2A9 CTHRC1 PTPRB OGDH SRPK2 KIAA1549L NFKB1 ATP6V1A PTGR1 ALDH18A1 INTS7 RALGPS1 MGAT5 MYNN TECR CIITA CNGA3 TNRC18 AHNAK CHD7 ANKRD23 ASPM MGAT4B SCNN1G NUP205 CFAP44 BPI ASXL2 AGGF1 ATG2A MEIOB FAT1 UCK1 ERBB3 CD1E LBP RAB11FIP2 YY1 ESCO2 TANC1 CR1 SLC29A1 ATP11B RNF175 TMSB10 SEMG2 TRAPPC14 HECW1 SFRP4 RP1L1 TFPI2 RUNDC3B PIK3C2B AFTPH CDH23 NDUFA8 GCK KIF21B DMRT3 COBL AHCY TADA1 GALR1 KIFAP3 OMD TSGA10 ARSF LUZP4 CCDC125 NOTCH3 HMCN1 RAD51AP2 OR5A1 PNPLA7 ZNF521 MOCS1 ABCB11 LYST SLC45A2 PEX1 ATP10A TMEM41B STX1A UEVLD MAOA MUC5AC SLC38A1 TRRAP PHF3 LGR4 ANK1 STX18 CD59 KCNQ2 MARCO SLC30A5 NBAS GDF11 RIF1 ADAM32 TEX35 GPNMB XRCC5 CACNA1S GFM1 DHX9 NOX5 NEB SPTA1 USP40 SETBP1 TET2 SLC6A5 PRDM10 GDI2 TTN DIS3L2 CSMD1 ATP6V0A4 PLK2 SOX3 ADAM15 SMPD1 GPR87 TRMT10B AGMO ATP9B SIPA1L2 SAP30L DCHS2 AURKA DNAH3 RNASEH2A GABRG3 PTGR2 RBL1 MUC2 TSLIG3C TMC2 CD83 ABCA2 ADAMTS2 MAP2 CWF19L1 PTPRC PLEKHG4B IL4R C1orf35 EEF1A2 NVL PCDHB1 DYNC2I1 HCRTR2 ZNF512B KRT77 MGAT4A RUNX2 NLRP14 WNK2 FZD6 RSBN1L NCALD TTPAL TXNDC9 MLXIPL RABGAP1 PRKAG2 TCHH SBSN DOCK2 RIPOR2 OR13C8 ANKS4B LRP2 DNAJC5 NPL RFPL4B ZHX1 TTC9 MPHOSPH10 USH2A SI ABCB5 APH1A AHCTF1 SCYL3 SPOPL MAGEC1 NR6A1 NEK1 SETX ASH1L CCDC50 HAUS8 ZNF106 ATP13A3 MDH1B TDG CSMD3 CCNI2 PEPD CCDC120 ADGRV1 PUM3 TRAF7 ZMIZ2 ATP2B2 TRIM32 HCN1 DOP1A

Column: mmc3.xls-HCI010-Symbol
Genes (84): CDC27 NAPSA LRP4 CACNA2D1 SNX5 IL5RA ADAMTS20 RCOR3 TRPC6 CPLX2 CHD4 CFAP70 MAP3K19 PNPLA2 DGKH PLCE1 SLIT3 LRP1B SLC9A1 COLEC12 MUC2 COL6A5 TNFSF11 HHLA1 ATP2B2 HIPK3 SHE FUZ MUC3A ADGRB1 NDUFV2 PLEKHG5 CCNL2 EPPK1 HPD BCLAF1 ABCG2 STARD7 SMIM23 EFCAB7 MAP3K9 RET DMRTB1 CDKAL1 GRM7 KRT8 RARS2 ZNF469 CHRM2 SIGLEC5 PPP1R27 MUC6 BRCA1 MINK1 SLC34A2 TECRL PLA2G7 NR4A2 USH2A DNAH8 GPSM2 OR2L3 CSNK1A1 PLEC H4C3 FBLN2 LMOD3 ITGAM YBX1 RIOK1 CSNK1D ADAMTS18 CNIH4 ATP13A4 GCC1 TP53I3 RPL19 PARP10 TRPS1 CBL ZC3H14 BUB1 ASXL1 SLCO3A1

Column: mmc3.xls-HCI011-Symbol
Genes (252): LTN1 UTP15 ROS1 MAGEA10 PDK4 PLEKHH2 ZNF700 BCAT1 ITGA2 ACE2 COL17A1 THOC2 RHEX ZNF28 HEATR6 EFCAB9 LARP6 AKAP11 DMD DCAF7 TSHZ2 FLNC FAM209B BRINP3 DST LAMB4 DSG2 COL28A1 TPR KRT74 MON2 ART3 RAD50 ARL8A MAGI2 AXIN2 TTBK2 FCAMR UBC ANKRD26 GALNT6 LYST POLR3A MED17 LPA TRANK1 QPCT SLC45A2 PALLD LIPN TEX11 KCNB2 ARID4A SLC28A1 PLCB4 PIBF1 SORBS2 GPAA1 EEFSEC RRH KIAA1210 TNIP3 OCA2 INTS6L TMEM214 TOMM70 SLC12A2 PCDHGA12 ANKIB1 RBM26 SEMG2 PITRM1 SDSL NEBL OR5H1 CPN1 FRAS1 MRTFB ASPM KL ITSN1 KRTAP19-8 OTOF WNK1 OR6T1 VCAN CELF2 MAST4 MTBP BOP1 APBB3 NCOA7 SYNM XIRP2 GLB1L2 PLEKHA5 NIN KRTAP5-9 CDHR3 FOXH1 UNC5C INF2 OR5J2 ZNF563 DUOXA1 ATOSA SEMA6A PDE1C SERPINB11 OCRL FBXL13 SOS1 DTL CMYA5 VPS13C CA2 MDN1 TTC21B DYM INTU CHGB MUC4 PIP5K1A OBSCN OR4D10 OR10G4 RPRD2 OR10G9 BRD10 TENT2 OR10G7 GARNL3 MYH13 TMEM260 RBM12B THNSL2 CEP295 ERCC6L SPCS3 MUC7 DCBLD1 SCAF11 NPHP3 PHC1 LCT LAPTM4A FBXO30 XDH PPP3CA UBASH3A FRMD4B OR10G8 FSIP2 CHAMP1 FBN1 RET CEP350 DMXL2 SLC24A2 HOXC8 PDS5A TMED3 TRMT9B A2M MUC3A RNF34 H2BC11 LIG4 PKHD1L1 LRRTM3 SUCNR1 DENND3 TXK UACA LAMA3 ITGA8 MECP2 LIPI TTN CAPN2 TMCO5A FAT3 ZNF92 MYO5A ABHD10 NAV3 STX5 MYNN MUC5AC REV1 PIK3R4 KNDC1 TCHHL1 LRRIQ1 TXNDC2 NHS SCG3 RCC1L LVRN ZNF845 LUZP4 MATN2 SLC12A6 RACGAP1 CCDC127 CSMD3 ANGPTL1 UGGT2 FAT1 RRM2B CASP8 DHX57 DCHS2 SYNE2 MTTP FGG ZNF334 ADCY10 MTUS1 APOA4 POU4F3 HHLA2 LRRC23 TICRR PBX3 ALG9 WARS2 SYNE1 PLEC ACAN ABCA13 CFAP53 MNS1 CMSS1 CASP8AP2 RIMS2 FLT3 FH LAMC1 TMPO DCBLD2 GRHL2 MAGEC1 TSPYL1 SDK2 SLC35B4 MRPL46 BTBD3 CTXN3 MUC19 POLH SEC16B

Column: mmc3.xls-STG139-Symbol
Genes (141): DVL2 NLRP7 MRTO4 C1S USP42 RICTOR PTPRD SOX6 NOLC1 MKRN2OS MGAT4D NPHS2 SETMAR MKI67 COL11A1 BAP1 IFIT5 MSMO1 LBR SLC38A3 MCF2L NTSR2 GSPT2 ABLIM2 SRRM2 SOX8 CDKN2B SLC9A1 KCNMA1 ATP2C1 PIGN MAML2 SMYD5 LRTM3 POLR3B PABPC1 CCAR1 OSBPL11 OR7D2 SPRTN MUC2 TENT4B FTSJ3 BAALC MRTFA HOOK2 SUSD4 STEAP2 EFNB3 PHLPP1 MACF1 EP400 AJUBA IQSEC3 MAGEC1 CD1D TSPOAP1 TLK1 NPR2 PRIM1 ZNF28 MTF2 SPAG17 SRPK3 VEGFA CDC27 NAV2 CFAP184 CIAPIN1 DDX54 ZMIZ1 UBE2Q1 CNGB3 RNF215 MUC5AC PTPN21 SUN2 CHD4 TP53 KRT85 ADCY4 CSMD3 PEG3 KCNF1 RAD51C MUC12 TTLL1 AFM PPP2R5A KCNA10 PSPH CCDC136 TBP LIPA TMEM44 CEP350 ZC3H11A HUWE1 SPATA17 PAPPA2 DNAH7 PLPPR4 BRD7 KCNJ16 YBX3 SEC31A IGFN1 TASOR2 ERBB4 CDK5RAP3 RPS24 NFAT5 INSRR ZNF516 MOGS SPTLC2 GEM HAS2 PLD1 HNF1A SCN10A UBC ZZEF1 SALL1 ENOX2 PHLPP2 KIF21B MUC6 OR51F1 TRIM58 NFX1 FCRL3 PLXNC1 PHC3 EIF5 NEB AGR3 OR2A2 HOXA10 KLHL27 CLPTM1L

Column: mmc3.xls-STG143-Symbol
Genes (141): FGFR2 ZNF711 DNAJC21 UBP1 SALL1 YIPF3 ZFC3H1 PLXNC1 PIGR P4HA2 NEB MUC6 HMGA2 EFCAB13 RASA1 SPICE1 GPRASP1 OR5M1 SLC16A2 ZNF488 GATA2 TF HABP2 ACIN1 NEFL DNAH11 SLK TSPEAR MAP2 SPAM1 KRTAP1-1 C15orf40 PDE6A TRPS1 LARP4 OR8K3 CD36 ANKRD26 OTOA RNF213 UBE2Q1 XPNPEP1 IFIT2 CUBN OR2M5 SLC9C2 PRMT3 PRKCB VPS13B CFAP210 AIP CFAP44 SNRNP200 FHIP1B MDN1 BICDL1 POLG PGLYRP3 COL22A1 F5 CMYA5 IPO8 LSM14A ZNF350 SACS MATN2 KCNJ16 LIPK TLR5 CEP120 THADA PWP2 ZFYVE27 MARK1 MINDY4 VAPA TBC1D32 MRPL9 GSS IL13RA1 CAPZA2 MLH3 ZBTB21 MAP3K1 MYO16 CYP24A1 ASNSD1 TIGD7 TTC23L CARMIL1 SNAP91 PIEZO2 RNF169 XPO7 KDM4E SEMG1 KEL PABPC5 XIRP2 KBTBD11 TLR8 MORC1 ADAM2 OR52E8 AGGF1 DNAH8 PEX19 RBM26 ERBB4 KCNMA1 PBXIP1 MTHFD1L SCIN OBI1 MAP2K3 SLTM POLR2K ATG5 SUN1 COL19A1 AGXT2 POLR3A FBXW12 RIN2 TMTC1 ALDH9A1 DOCK5 IRAG2 PLAAT5 CEP350 ADAM28 ALMS1 OR56B1 NOP2 MSLN FSIP2 RIMS2 H2BC21 MTRF1 CSMD3 SLC34A1

Column: mmc3.xls-STG195-Symbol
Genes (239): NCAN MTM1 UNC5D VIM CSRNP2 HECTD4 ADGRL2 DNHD1 SLA2 IGFN1 KDM4A CHCT1 ZNF667 SLC4A1 KLHL3 OR2A25 C10orf62 SRSF11 MET APC NFATC2IP NEXMIF PCNX1 PCNX3 DIPK2B GDAP1 CTNND2 PDZD2 COQ8A KLK5 SOSTDC1 CPAP FAM120B EPHB1 CLEC10A ABL2 ABAT RNF180 SYNE2 CTNNB1 GFY KCNJ2 FMN1 WDR62 STX3 MSLN F5 DNAH8 TPR LHX3 NUP50 CFAP44 CHD4 NAA15 STAG2 BPIFA3 BMAL2 HSF5 EPG5 TMEM106B ERCC2 AIG1 ADAMTS16 NR5A2 NAALADL2 SLC7A6 LMAN1 HMCN1 IQGAP2 DOCK8 DDX24 TAS2R3 CCDC57 MTMR10 CC2D2A NIPBL ARHGEF38 POLQ SYCP2L DCST1 CMPK1 FOXR2 BBS4 FGFRL1 LRPPRC MTNAP1 KCNT2 FOXA3 NPHS1 ZNFX1 PDE11A BORA EIF4G1 ESR1 SMAD4 NSFL1C MUC6 MAJIN TBX4 TAPT1 SUGP2 PRR29 PIBF1 BLZF1 GGNBP2 LAP3 TNPO1 DNAH5 FIRRM KRABD4 TAT NPHS2 KLHDC9 SCN9A USH2A TRIO SNW1 RFTN2 CPN2 KCTD2 TRIM46 ABCA13 SSTR2 NOS3 COPG2 MYH15 FAM53C FAM111B NES VCF1 CEP112 L2HGDH LIFR ZNF277 PNKP ATP5MC1 KBTBD13 GMDS HGD TDP1 TIGAR MTMR12 MUC2 IDH2 ACOX1 TBC1D32 NDE1 CFAP251 ATXN2L CHRDL2 SYT15 WDR72 YBX1 PHIP ZNF17 THEM4 MYH8 KIF20B AHNAK JMY TDRD12 PPWD1 MEGF8 DCAF8 PEX3 IRX2 FAN1 CTSA SPTA1 WWP1 BRIP1 VPS13D GRID1 R3HDM2 ADAMTS18 SDCCAG8 ARNT2 STAU2 JAK3 PTPRC NFYB B4GALNT2 LRGUK APP LTBP3 PCDHB1 OR6Y1 GOLGA3 ACTC1 ZSCAN1 ALX1 FYTTD1 HSF2 EDRF1 VIRMA ITPRID2 EPPK1 DZANK1 NDUFA8 SERPINB5 USF3 DDX41 NCOA2 ALMS1 HADHA FBN1 SPATC1 TRAPPC13 DSPP NEBL ABCA8 RYR1 IKBKE MAPK8IP3 MIA3 BPTF SLC35B1 ADCY9 GARIN3 TNFRSF13C ANO6 SEC24A UTP20 TRAF2 ZEB1 EVC GOLT1B HUWE1 NCKAP5 IGHMBP2 MFF TTC19 CEP68 BMP15 GEN1 AASS SCLT1 NEUROD4 ZNF804A

Column: mmc3.xls-STG201-Symbol
Genes (161): CDC27 NMRK1 RASSF5 IPO9 CAPRIN1 AGGF1 TBC1D1 SLC60A1 PDGFRA DAAM1 TECTA ALOX12B INO80D TRPV5 HSPG2 GIGYF2 BCL11B INO80C RBM39 COQ9 CD200R1 INPP5F LARP4 MUC16 ZNF451 BRDT CD177 TBX21 LRPPRC ANAPC11 PKNOX2 PIGN POP1 ATP9B DHX29 OR2B11 CD34 DGKZ URI1 DAP3 CEP78 UBE2F ZBTB17 ZMYM4 SLC4A5 RYR2 TFAP2D CHD4 SLC71A1 C9orf43 PPP1R15B FRMD7 VPS16 BCLAF1 SPHKAP PCDH15 TTN MED17 GAK SACK1E DPT HIPK3 KIF21A PUM3 ADAM17 POLH NOVA2 MFN2 ATG101 RBM38 CATSPERB TDG EFHD2 KL L1CAM ADAMTSL4 DOP1B PABPC1 EHHADH C1QTNF5 GSTP1 DGUOK MMP2 TTLL4 CSMD3 ASXL1 CASP8AP2 RNF169 GRK6 FOXN2 KDM6B SULT1B1 MAP4 SI HECTD4 DAPK1 GCK NAPSA ZNF217 COL11A1 OSMR DNER TIGD5 TNN TMC8 FCGRT HDC POP5 DVL3 PADI6 RGS22 CTNNAL1 TMT1A ACAP3 SPRED2 DRC11 CSGALNACT1 AKNAD1 ZYG11B ADGRV1 ACSS1 ARHGEF18 CATSPERT PREX2 SBSN SMC4 PTPRJ DEFB128 ABCA1 HEPHL1 CD55 C8A PDCL3 TMPRSS11F VPS13A PPP2R5A PNN SLC9A1 DEK PPFIA2 CSMD2 NKX2-4 RFC4 TASOR2 CAB39L NOL10 ASAP1 BRCA2 CDH1 NPVF ZNF653 CR1 CHAF1A HAUS8 AKAP8L MALRD1 IFNGR1 FASN L2HGDH LRRK1 CEP162

Column: mmc3.xls-STG282-Symbol
Genes (34): MYBPC1 TCP1 ULK4 OR2L3 NAP1L3 RABGAP1 PODN SETX SYNJ2 MYO7A IVNS1ABP ETV3L PLCH2 RYR2 DYNC1I2 NOM1 TMC7 DOCK8 HNF4A ADAMTSL1 IL17F CFAP43 AGR3 ZNF292 KIF15 CLIP1 VTA1 TMEM115 STOX1 SALL1 VDR PPP2R5A USP34 PRELID3B

Column: mmc3.xls-STG316-Symbol
Genes (246): COL5A1 TTC27 IARS2 IRF8 TNIK SLC19A2 COL1A2 GRIK3 GOLIM4 PLEKHA5 CHRM3 PAX4 HDGF OR2M3 SYCP2 CREG1 EPRS1 MTRR PIP5K1A CHERP LRGUK AZI2 SHCBP1 ARL8A APC HAX1 ZNF782 PLXNA4 DHX57 CPA6 DLG1 DNAI1 LHX4 POFUT3 REP15 RHEX NCBP1 ZBED6 PARP12 NBN GNPAT PRUNE2 TRPM3 LTN1 RIPK2 OBSCN CTXN3 DST AIM2 IVL GRHPR CLDN16 CFAP69 ITFG1 USP11 SETD4 DYSF LIMCH1 ATP1A1 NAV2 FCRL1 RPGRIP1L ROCK2 DYNC2I1 FLNC SMYD2 BOC CEP350 FCRL4 DCXR IRAK2 PNLIPRP3 LRCH3 ATP2B3 RGS5 KIF24 VWF OTUD6A GON4L CAVIN4 CYP39A1 ALOX5 GPATCH11 MACF1 ZBED8L RYR1 LMOD1 DNAH14 BROX TSTD2 ZCCHC14 PDHA1 CAPN2 TSGA13 ATP10B GALR1 SLCO1C1 RSAD2 MAN1C1 STRIP2 PLA2G7 WASL DLEC1 TSPAN10 PPP1R3A GSTA3 EYS DCTN4 STPG1 NLRP9 FNDC4 PNO1 ABCC8 BRD10 FGFR1 LMBRD1 SRPRB SMCHD1 CSDE1 TAS2R10 PROX1 SEC16B CCDC7 CAPZA3 DRC9 MCPH1 HSPA9 SURF1 CYLC2 PIEZO2 L1CAM SS18L1 NDUFV2 COL6A6 VPS4A NES SPRR4 RICTOR MCUR1 LRRC23 KMT2B GABRB1 ALAD PCDHB11 DOCK11 ANKH USP14 ANKRD26 YIPF4 DNAH11 GHR CPA5 SLC12A3 HACD1 A1CF IGSF1 RANBP17 MOV10 PHKB FGF10 TPO LAG3 MORC2 ELOA CDC5L CASQ1 WDR35 LGSN ERCC6 SLC25A44 CUBN COL14A1 LAMA1 SKIC3 TASOR2 KPRP AGRN FLG KIF26B COLGALT2 PNPLA1 AZIN1 POGZ MS4A2 PCDHGA4 OSMR ZNF763 ABI3BP P3H3 SLC36A2 AFF4 ANGPTL4 TMEM51 HSD17B4 CUL7 RBP5 USH2A TCHH PYHIN1 ATP9B G3BP1 NLRP11 EIF2AK3 SSMEM1 CHM CHAT ANKRD11 FANCE SLAMF7 EFCAB12 ALK MUC15 CASR ZNF276 POM121L12 LIF KCNU1 RPL26L1 NID1 ADAM2 ACBD5 ZNF878 GUCY2C SYK CSMD1 HSD17B2 AADACL2 MROH9 ARHGEF10 FUT1 MLYCD CARMIL2 ATP11C PLGRKT MAGEC1 MINDY3 MRPS22 FAM114A2 SLC24A2 MBD4 UBASH3A CFAP144 COL4A5 SYNJ1 SLC7A14 NUP188

Column: mmc3.xls-VHIO089-Symbol
Genes (256): LRTM3 C1orf216 SPATA24 ABCA13 RP1L1 PKM ARHGAP29 COL9A1 EMSY ADAR NDUFV2 ZNF335 CASP14 CCNT1 ARRDC5 OVCH1 FLG2 FASN NDUFS8 ACTN4 SUPV3L1 NOTCH1 MYH8 DNAAF3 C2CD3 CBLB AGTR1 KIF6 NIPBL CD109 CFAP57 ZNF90 ALMS1 PAFAH2 COL5A1 TMC6 SBK2 WBP1 UBE4B PTEN MUL1 CLCA2 TMEM132B RIPK2 DCPH1 XRCC1 PCCA TIAM2 GNRH1 MACF1 PTPRH SNRNP27 TIMM44 BPI IRAK3 LUM ZNF766 NMNAT1 KCNQ4 DNAH5 ZNF318 ZNF260 CAB39L AFTPH P2RX4 HS3ST5 RASGRF1 OLFML2B MYH3 CTBS RPAP2 LSG1 SOAT1 FANCM MUTYH DRC12 SLC24A2 MYH13 TGM3 TRIM35 GIMD1 EGLN2 WASHC4 GHRHR PIP5K1B ZNF165 TNFSF18 ZNF615 IQCH KLHL38 FCRL3 DSPP TMEM38A TRAM1L1 TRAF3 PDE10A MYCBPAP MINAR1 OR5AK2 LAMC1 TBC1D31 UNC13D SUPT7L TP53 MAP7 USP44 AARS2 EPB41L3 CD36 DRC1 CDC42BPA CTXN3 RAD51AP1 TSPAN8 SHCBP1L COPS5 OR2M4 KRT74 PIBF1 CCDC39 KIAA0586 CSMD3 ASCC3 NIBAN1 TMEM232 SLC4A1 ZSWIM3 TMEM131L KMT2B NFU1 TM4SF19 MTO1 DAB2IP EML2 YBX1 BDH2 RAD21L1 PACRG LEMD3 SEC16B ME3 TGM6 ANKRD53 ENPEP ACAD9 CYP2C8 SLC7A9 LMNB1 NLRP4 DDHD1 ADGRG6 SPCS3 ZFAND2A ZNF608 LYPD4 TIA1 SNX13 PLCE1 COL6A5 DNAJC19 LATS2 SCYL2 SPATA25 SYNE1 SKIC3 PNISR LRPPRC ZNF433 TNS4 TBCK GPD1 GPR31 PRKN PYGL CPA3 VPS13B DDX55 IRAG1 LIN7A RILPL1 ADGRV1 ZFP36L2 FANCC DCLRE1A CAMSAP2 RETSAT NLRP12 DYSF ATP7B GSTCD TCTN2 DIS3 CATSPERD UBR5 GPT BICRAL RASGRP3 SPATA46 NELL1 C11orf65 AHI1 SKOR1 CKM MMP8 NIN ZNF470 ABCB4 FRY TEX15 SPATA20 ZBTB16 LRRC31 ZNF543 NXPH4 MFN2 GAB2 RAI14 CMYA5 ZFC3H1 GRM1 ABCC2 MUC19 DCTD PPIB ABCA1 HYCC1 KIAA0040 HEATR1 PRNP MDN1 HNRNPDL UBE2J2 DGKH C1orf174 SPAG9 ZC3H12A TDO2 LYST DLC1 PKHD1 C1QTNF1 TBK1 BTG4 SLC2A1 SRFBP1 SPTA1 ABCA9 LRP6 ENO1 CSE1L PRKCQ FAT3 ZNF180 ABCG5 SHMT1 CCDC122

Column: mmc3.xls-VHIO093-Symbol
Genes (193): PYROXD2 ATAD2 SAMD9L BMP7 SLC2A2 ADPRM BLZF1 NRXN3 GCM1 OBSCN NTRK2 ST7 ARC CPT1A SLCO1A2 SELL KEL RETREG1 RORC CUL5 TDP2 CATSPERT GP1BA IARS1 PTPRZ1 FBXO15 NBAS CNTNAP4 C1orf141 LYPD8 LGALS8 WDR49 CHST9 DENND4C SPTB SNTG2 DOK5 GPRC5C CLDND1 H2AC20 BRD4 TOM1L1 FBXL20 CCT5 SYCP2 B4GALT6 ACE DCBLD2 SPICE1 TTN OTOA PGPEP1L NCOA6 IL17RC SLC25A45 CLVS1 NAALADL2 FLCN KMT2A LRP1 CLEC16A COG8 TUFT1 MIS18BP1 ZNF793 AVPR1B PIGW LY96 PTGS1 SCN8A AMPD1 PGBD1 RREB1 HSD3B1 ADAMTSL3 PIAS2 CEP350 PLCE1 DEFB112 PDP1 PERP MYO5B TENT4A PGR CUL7 AP5M1 PKN3 CYP2C9 CDK5RAP2 FAM170B MYH9 ZNF184 GALC NTRK1 DESI2 WNT3A RYR1 DNAH5 CEP152 SH2D3C KCNC4 MAP3K13 ISX JMJD1C SCN5A PYROXD1 FLI1 DCDC2C CHD2 FCGR2A LYSMD4 FASN HMCN1 KRT82 ADGRB1 STX11 ELP2 BNIPL CFAP263 CA13 WARS2 ADAMTS4 KCNT1 AVL9 ABCA1 OR10H3 UVRAG PDZRN4 RC3H1 PTEN ST8SIA2 AARS1 COL4A2 FOXP2 ELSPBP1 PDE7A CDC42BPA LMAN1 SIRT1 PCF11 COL14A1 SLC9A9 CACNA1I ANO6 RIN3 IRS1 TMEM71 EPB41L3 LRP2 AXIN1 HELB UNC79 TEX2 MYO3A HSD11B2 FTCD LAMA3 HENMT1 CACNA1B DNAH3 EEIG2 ANO10 MYB PPIP5K1 GREB1 DENND1B TAS2R46 SYT14 PCNX2 BLVRA MRC2 STAT1 ZNF397 XIRP2 TERB1 CGN ZFP91 TSGA10 ARHGAP30 TOPAZ1 ALDH9A1 DCLRE1C NEB IQGAP3 GRB10 HS6ST3 CCDC88B ADAMTS18 NARS1 AHNAK ZZEF1 SYNE2 HMG20A

Column: mmc3.xls-VHIO098-Symbol
Genes (104): KIF12 DCAF13 TDRD5 BRD10 MFN1 DDX18 RCL1 FKTN C7orf33 CSMD3 PDE4B ITPKB RXFP1 NFAT5 USP20 AGBL5 SYNE2 RGS13 OBSCN WDR35 SPATA16 ABCA13 MME SPATA6L RP1 DNAH14 FANCE DCTN1 BCL9 IL12A PDCD1LG2 CREBBP MUC6 FAM3B USH2A MGAT4D AGT NOD2 REL BIRC6 ANTXR1 DAP RANBP3 ZGRF1 MUC4 LCN12 PALB2 TLL1 MACC1 STX1A DCLRE1C PCM1 CCDC93 ABCG2 FBP2 ANGPTL2 SCAF4 ARHGEF28 ADGRL3 HERC3 TRPS1 KIAA0825 ERLEC1 NUP205 LAMC3 TRIB1 STX17 TPH1 DPP7 ZPBP2 CHRNA1 TUBB1 NOL10 NEB MED30 ABCG8 CSPP1 BICD1 MRPL9 DIDO1 PKP1 CALR3 GRIN1 C5 SORBS2 CXCR4 TRIM65 CLGN SEC16B MTSS1 PTPRK ACAD9 PRDM5 EIF4G1 ADGRB1 COL5A1 FSD1L GTSE1 ZNF260 BMPR1A TUBAL3 DNAH17 POLR3B MRPL22

Column: mmc3.xls-VHIO179-Symbol
Genes (247): MUC6 F7 ADCY5 SERPINF1 TSC2 SMARCE1 DNAJC13 RANBP2 COL4A1 UGT8 SCN3A SEMA3E DOCK8 NME9 RBP1 ASPSCR1 ERCC6L2 MROH8 ZNF148 MEPCE EPB41L1 HCN3 ZNF484 OR6A2 NIBAN1 TMPO MTRR PRSS12 CAPN3 TRIM41 ACTRT2 BAALC CP C6 OR7D4 FIRRM GADD45G BTNL8 EPHA7 MTG2 GRK1 PCNA ASXL3 PRDM15 LMTK2 USP34 SYCE2 MGA DNAH9 NUF2 IVL PLEKHG2 OR1Q1 TRPA1 NELL1 FMO3 EYA1 XKR9 SLC22A16 CDK12 ZNF469 TTI1 SLC3A1 PCDHGA3 CPPED1 MYH11 CEP70 IL4R SGO1 AGT TCF21 GALNS PAIP2 TCF7L1 FASTKD3 SNTB1 MCOLN1 HYAL4 CDC20B FAM89A ZFP37 APOB EXO1 TRAPPC12 SH3TC2 AP4M1 REV3L PCDHGB4 ZBTB21 VANGL2 TGIF1 CCDC136 MMS22L ARPC1A AAR2 NR1H4 PKD1 RFX7 CYFIP2 CD163 AHCTF1 MYH9 UGGT2 NFAT5 HS6ST3 TMEFF2 RAD51AP1 TBC1D24 MERTK COL22A1 AXDND1 TET3 ASXL1 ANO1 PKP1 PRMT7 LCE2A AIRE ABI3BP SFTPB SLC2A3 PRRC2C TTN COL20A1 UBR5 PPP2R5A TRAPPC14 ZAN ITPR1 F11R CCDC93 FCRL4 SCNN1B FTCD RPN2 ATXN7L1 MNS1 MLKL H1-2 ARHGAP24 CACNA2D4 HUNK RYR2 SLC29A1 KIF20A ACOXL SELENBP1 RSL1D1 EPHA6 FAM111A MGRN1 PCLO OAS3 SPTA1 STARD3NL GTF2E1 NEMP1 PARP12 TENM2 FBXO40 HADHA COL14A1 CETP ASIP POLR3B PCNT TNN ZFAT ABCA1 OR6C6 USH2A OR10J1 WIPF1 WDR72 HAS2 TCF7 SPINT3 F8 WFDC6 MUC2 PARK7 SPATA17 DRC3 AKAP9 OPA1 ZNF433 BTNL9 DNAH8 MYH2 SNAP29 ZNF789 KRT85 DHX29 NSD1 COL28A1 DLG1 TERB1 ASB4 FER1L6 RNF139 LDHAL6A PDILT THEM4 TNFRSF11B MTR SLC6A5 USO1 CTCFL CFAP44 MYO18B TMEM235 CNTN6 CGAS CDC5L RUBCNL BCLAF1 POLH BAIAP2L1 STYXL1 ABCB1 FOXP1 CD36 ZNF528 DAPK1 RGS8 RPGRIP1L MAF ANKRD46 KIF13A CNGB3 ARHGAP44 DYNC1H1 SPATA16 TTC14 LRRN1 ZP2 CATSPERT ABCG8 SAMD9 TRAK2 STK3 IL31RA USH1C ARHGEF11 COG7 MAGI2 ZNF699
